Source: Rummagene, which extracts columns of genes from supplementary tables. Genes are given as human symbols even where the study used another organism, and not in the table's order.

Genes (140): HAUS7 MTMR7 LASP1 MYO7A FGF11 TUBA1C PMM2 PDK1 MC4R PPP2CB RMND5A GABRB3 ASRGL1 WFDC13 WDR3 GPRC6A ULK4 BCL2 TAS2R4 RANBP10 SLC6A18 TAX1BP1 LTB4R SIPA1 HINT3 C19orf47 CUEDC1 CDK10 CDH8 PALLD GYG1 SRP54 ASTE1 NSL1 MBD4 ATOSB METTL27 MSN ZNF93 ATRN VANGL1 KALRN DNAJC6 ASB5 MIX23 ERC1 YEATS4 MRPL47 RIN3 DBI FOXF1 GALNT12 LYPD8 CKMT2 NIPA2 AQP1 ZNF541 LSM11 AHSP ZNF287 EBPL ETV1 FAAH2 CLDN18 SLC7A13 PBX1 GGT6 ACSBG2 ZC3HAV1L CD84 RHBDD3 PTER CCNC THEM5 TSPYL1 FGFBP3 C7orf33 CENPU NLRP5 NTS ABCB1 ITIH6 ZFYVE9 PIAS1 ZSCAN4 WNT8B CC2D2A YIPF1 MISO1 NUDT13 THBS1 CYP27A1 CCNT1 ALS2CL SPNS2 LDHA TBCD SULT1A1 SAYSD1 DLK1 RAD23B LAMA3 UGT2B4 CELA3A ANKRD22 PSMA1 GPX2 MICALL1 PDLIM2 AHCYL1 GPT NKX6-1 IGLL1 NRBP1 ZNF33A AQP10 SCG5 DNAJB12 KNCN PPP1R12A SMIM10 LYRM9 ATP2C2 PEX6 EEPD1 DIP2C LRRC1 TTLL9 AKAP14 ADAMTS19 EFHC2 GCNT4 GARIN5B FCRL4 TMEM52 EOLA1 GSS CCDC87 USP47 SERPINB7
Column: peerj-08-10441-s004.docx-0-Genes
Caption: The list of differentially expressed genes in this study  Click here for additional data file

Genes (149): C9 ZNF148 USP16 MAVS LEP GATA6 BAX HOXA2 CKS2 TRIM68 WDR70 SH3RF1 FRMD3 MUC4 TAAR9 NRCAM AVL9 ADIPOR2 ALAD CCN5 RPL10L KCNT2 LRFN1 SF3B2 FAM117B PNPLA1 SDAD1 HP WHR1 GASK1A OLIG3 DNAH5 FBLN5 SPINDOC PTPRJ HPS6 OR10A4 GAS2L3 FATE1 NT5C NXNL2 HNRNPAB ASTN1 CATSPER1 ZSCAN29 LRIF1 CALU PRPF40A TLDC2 DBF4 TAFA2 PPIA NOP58 RREB1 IPO11 TAF15 DDX21 NRP2 TANGO2 TREH ZNF319 AKAP13 QTRT1 APOL6 IL11 WLS ATAD5 FAM47E DHDH GAB4 EIF4A3 PNMA6A RBBP8 GPATCH2 PYROXD2 RAB2A ZMYM6 RIMS4 APELA SHMT1 H4C4 CD63 PEG10 PPP1R35 WDFY4 RFTN2 PPP1R16A PARP15 BTBD16 NDUFV2 SLC52A1 CBLN1 TNFRSF1B GARNL3 SLC35E3 TERF1 ALDH1L2 SCMH1 TULP1 ZCCHC12 ZSWIM5 RXFP2 TUBA4B HSD17B11 SH3KBP1 SLC25A45 TSHB COL19A1 ZNF844 MROH8 FSCN2 TM7SF3 NAALADL2 DHH OTUD1 ARID3B CXCL3 CUX2 CBX8 EHMT1 NHSL1 HOGA1 STK16 CBS NOSTRIN FKBP14 ARRB2 BMX SOSTDC1 LSM1 CHMP4B CGA ZC3H15 PABPC1 TMEM114 MPV17L CYP4V2 ASPN PRXL2B ABCA1 RAB1A DNAI1 CIP2A PSMC1 RRP12 NMT2 MRO GPANK1 EBF3
Column: peerj-08-10441-s004.docx-0-Genes_1
Caption: The list of differentially expressed genes in this study  Click here for additional data file

Paper: PMC7703406
